Paper: PMC7833761
Source: Rummagene, which extracts columns of genes from supplementary tables. Genes are given as human symbols even where the study used another organism, and not in the table's order.

Column: KMAB_13_1860476.nxml--Target_s
Genes (6): CD6, CCR5, BSG, IFNA1, C5, IL6
